Source: Rummagene, which extracts columns of genes from supplementary tables. Genes are given as human symbols even where the study used another organism, and not in the table's order.

Genes (216): FCRL3 TNIP3 MZB1 GPR31 ADGRG5 IL18RAP SLAMF6 CLEC6A GBP5 COMP UBD NT5DC4 GZMA CD247 PRF1 EBI3 SIGLEC15 CTSS SIGLEC14 RGL4 TLR8 RHOH SIRPB1 LILRB4 IL4I1 FCRL5 DNASE2B PLAC8 DCSTAMP MPO KCNJ10 CCL15 ZBP1 FCMR LOC102724971 HTRA4 MMP9 HSH2D ITK SIGLEC8 STAP1 CCRL2 NPFFR1 IL18BP PAX5 CD3G AMPD1 CHRNA1 NNAT GBP1 ITGAD KLHL6 JAKMIP1 XCL2 GZMK TREML2 EPYC KLRK1 CCL4 RARRES1 IL7R ALOX15B GPR171 S100A1 SLAMF8 CACNA1I ANKRD44 DGAT2L6 LIPA FCRL1 NKG7 LY9 IL12RB1 SH2D2A JAK3 LAG3 NCR1 CLEC4D CHRDL2 BCL2A1 SERPINA1 CCL18 PYHIN1 KIR2DL4 APOL3 CLEC17A CXCL13 GPR141 CD2 TIFAB KMO CRLF1 AOAH PLA2G7 AADACL3 RASAL3 DRAM1 SLAMF7 CRNN ADAMDEC1 IL12B BLK RTP5 CD48 MS4A1 DTHD1 KCNA3 SPOCK2 CLEC4E PDE6G CXCR5 GABBR2 GZMB SDS CR2 CXCL9 CD8A P2RY8 NLRC3 SIRPG IGSF6 IDO1 CD38 CD79A OR2I1 TCN1 CXCR6 CXCL10 WARS1 ZNF831 PDCD1 ACOD1 CASP5 GPR18 C4orf50 CCR7 TCL1A LILRA5 THEMIS TVP23A SAMSN1 IDO2 IL26 BIRC3 PARP15 GPR174 LYZ C1QB MARCHF1 CD274 PM20D1 TPO IL17REL CD19 CCR8 SIGLEC7 IFNG SH2D1A FCGR1A TNFSF15 IKZF3 CEACAM21 CD3E SNX10 EOMES CCR5 HLA-DQB1 KLRC2 CALHM6 TLR10 IL2RG OTOA BATF2 CD96 MEP1A CD80 CD22 CXCL11 IL23R TTC24 TMT1B SLC27A2 P2RY10 CCL19 TBX21 TNFRSF13B TMEM150B ITGAL FYB1 FASLG PKD1L1 CD226 P2RX5 KLHL14 APOBEC3A SCIMP PLA2G2D CCL8 NPL GP1BA PKD2L1 TNFRSF17 APOC1 CD28 CAMK4 KLRC1 CCR4 SMIM43 GZMH SPIB HS3ST2 CTLA4 FAT3 CD3D TIGIT CRTAM
Column: ppat.1009972.s008.xls-ROC_Lep_vs_NonLep-gene
Caption: < 0.001, highest area under the curve (AUC), and plausible involvement with leprosy pathogenesis (**S4 Table**)  ROC analysis from RNA-seq dataset using leprosy vs. non-leprosy samples.(XLS)  Click here for additional data file

Genes (13): CXCL10 IDO1 CCR7 CXCL11 IDO2 CD38 CXCL9 TLR10 BIRC3 STAP1 GBP3 APOL3 SLAMF7
Column: ppat.1009972.s015.xls-Sheet1-oligo; ppat.1009972.s009.xls-posterior_mean_diff-gene; ppat.1009972.s010.xls-ROC_RT-qPCR-genes
Caption: Primer-Blast [106–109] to either flank intron(s) or span exon-exon junction(s) to avoid gDNA amplification (**S11 Table**)  Oligonucleotide sequences.(XLS)  Click here for additional data file

Genes (91): SLC5A5 CSAG3 NDP ALK LILRA5 LILRA3 TM4SF19 ITGAD MT1H SIGLEC1 CTSZ RGS16 KCNJ5 CTSD NAB1 FOS NPFFR1 GLYATL1 RARRES1 OTOA LILRA2 AMDHD1 IL7R CCR6 RAPGEF6 HAMP LIPA MS4A1 CYTL1 CD40LG CKLF-CMTM1 HBEGF TSPAN10 RASL10A LGMN HS3ST2 PKD2L1 ORM1 CHRNA1 NR4A2 NR4A1 TREM2 ADAM19 FUCA1 ALOX15 CD5L SLC22A1 FOSB ANKRD44 RPS6KA5 MMP12 GTF2I ADORA3 GSDME SLC18B1 ATF3 BLVRB ABI3BP IL12RB2 CGGBP1 PDE6G CELF6 SIGLEC8 RAB42 SDS FABP3 IL22RA2 PTGS2 FDCSP PRR4 TMIGD3 CCR4 HPSE BIRC7 CR2 KIF5C ADAMTS4 MSR1 SIGLEC9 ACP5 CTSL HSP90AA1 APOC2 B3GALT2 SCIN CD226 TREML1 SIGLEC7 EGR1 NPL DNASE2B
Column: ppat.1009972.s012.xls-MBvsPB-symbol
Caption: ≤ 0.01 resulted in 112 DEGs; 69 up-regulated and 43 down-regulated (Fig 5A and **S8 Table**)  Genes differentially expressed from multibacillary paucibacillary leprosy with |log2FC| ≥ 1 and FDR ≤ 0.01.(XLS)  Click here for additional data file

Genes (12): TLR10 IDO2 CXCL11 MS4A1 CD38 IDO1 SLAMF7 CXCL10 GBP3 CXCL9 P2RX5 BLK
Column: ppat.1009972.s011.xls-NHST_Mycobacteria_vs_mock-gene
Caption: successfully replicated as induced by either M. leprae and/or other mycobacteria (S1 Appendix and **S7**)  Log2FC estimates, confidence intervals, and Dunnet P-values from distinct mycobacterial stimuli in human macrophages in vitro.(XLS)  Click here for additional data file

Genes (959): CLDN5 TLR7 SELL CYSRT1 NEURL3 ADAMTS4 CTSL LRP5 BTN3A1 BIRC3 LAPTM5 NCF1 SNAI3 BCAM GP1BB HLA-DPA1 TREM2 GPR183 RCSD1 LRRC25 IL2RB SEPTIN1 CEACAM21 MPEG1 TREML1 C16orf54 CD8A SERTAD4 AKR1C2 PIK3CD SLCO2B1 MYO7A ISG20 SDS AKAP5 MYL9 ACACB MCF2 NCOR2 LAMP3 TNFSF14 SELENBP1 CCL15 CIITA HOXC11 CXCR4 CR2 GZMM HSPA2 EVI2B RSAD2 IKZF3 C1QTNF9 AIF1 ITLN1 DOCK2 SOWAHD DPYS DUSP14 PDE6G ECRG4 IL1B IGFBP6 KNL1 HS3ST2 SLA TM4SF19 CLEC9A BATF ALOX15B S100A1 SRGN CTSS DRAM1 MEFV CRLF1 CCL8 FLG PTPN7 LTB PLCB2 IFI30 ARPC1B GNGT2 IFI6 RAB27A CCR7 INSYN1 CD244 GPR84 CD163 PNPLA5 CORO1A GMFG CD226 HSPB7 FASLG CD84 PDE6B PTPN6 CCL19 TMEM35A PIK3R5 CTSW SORBS2 NTF3 ADCY5 MMP11 TMEM176A GDA PATL2 CARD10 PALM ABI3 PYHIN1 DGAT2 TAGAP LY9 FGL2 APOBEC3A SCML4 NDRG4 SIRPB2 CAMK1G ATP1B2 CRIP2 LILRA2 ADGRG5 CACNA1I SLAMF7 SH2D1B CASKIN2 CD86 SLC24A4 THEMIS IL12B SPOCK2 TNF FAXC ATP6V0D2 TMEM140 C3AR1 NLRC4 TNFAIP6 HLA-DQB1 SUCNR1 CYBB PTPN13 AMPD1 HCK PLCD3 LCE2D CLEC12A BOK RAB37 GIMAP2 CD300LB SIT1 HS3ST3A1 KCNE3 IL17D UGT1A6 ITK CR1 LCP2 PIK3R6 TRIM14 FCER1G CD36 OVCH2 CD96 CD160 SKAP1 VCAM1 TMEM156 CHI3L1 CXCL2 IRAG2 XCL2 TOX ST8SIA4 NFKBIE NABP1 FUCA1 CFAP74 SAT1 NHERF2 KCNAB2 MMP15 PTPRJ GZMB POU2AF1 TIPE2 ACADL ANKRD44 TLR10 KLRB1 SLC12A3 MICB TPO MYO1G SLAMF6 HSH2D GALNT10 CMPK2 DCSTAMP CXCR6 IFI44L PDE1C CXCL9 MEI1 CASP5 SIGLEC8 PCYT1B NPY5R SIGLEC10 AKR1C3 STAP1 RUFY4 PILRA SLC15A3 CCL18 CD300A GBP1 MS4A1 CD22 CD53 RBP7 P2RY8 IFIH1 KLB HLA-DRB3 RNF223 AVPR2 LY96 ZAP70 GPR171 PACSIN3 NUGGC SMTN ZNF101 FAM25G SLAMF8 TRPM2 TCN2 CKB CD2 GZMK BCL2L14 CD38 HAO2 SERPINA1 GIMAP4 GP1BA NFAM1 TNFSF15 SLC1A3 PSAP CKMT2 MCAM ADAD2 C1QTNF2 SSTR3 MCOLN2 LILRB2 KMO SIRPB1 TYMP WAS SOAT1 RASAL3 TRAF3IP3 CD1D CD48 PTPN22 SIGLEC15 HS3ST6 AGMAT XAF1 ITGAL PLCXD2 GBP4 H4C8 B3GAT1 HTRA4 CD300C CLEC4E TASL PPP1R9A PRKCQ JCHAIN GPNMB FGD2 IL15 CD5 ARHGAP45 SAMD9L MPO SLC7A4 GTSF1 SEL1L3 FTH1 ZNF80 TTC24 DTX3L IFIT2 TMPRSS5 MS4A7 ACP5 AOAH CFB SYNDIG1 CTSZ CD79B TNFSF13 TYROBP LIPA IDO2 FCN1 CD3E IKBKE IRF4 SEMA3B ARHGAP9 KCNJ5 SIRPD HYAL1 GCSAM LIPG ACOD1 UPB1 TTC16 SLCO5A1 CA3 APOBR LAG3 UBE2L6 TMEM229B NRROS CRNN PIM2 SASH3 SLC22A17 LCE1A CNN1 KCNE1 LGR5 RASSF4 SP140L IGFLR1 TLR2 PCED1B EOMES AKR1B1 ADGRE2 EVI2A RARRES1 GALM GBP3 FCRL1 SLC16A3 FAM181B LY86 ITGB2 CHST11 PPP1R1B CD28 CD3D CEACAM3 TYRO3 SH2D2A BTN2A2 TBC1D10C HYDIN TNFRSF1B RASSF2 ZC3H12D GPA33 MS4A14 SEMA4G IKZF1 S1PR4 ADA PLEKHG6 PIK3CG C4orf50 CSF2RB C6orf15 ELANE LILRA1 TLR4 FCRL2 GZMA SLC6A8 PHGDH IGSF6 KIF26A HCST ARHGAP25 ADIRF CST7 C1QA LIMD2 DHRS9 KLRC1 CLEC7A HLA-DMB C11orf21 CCR4 TMEM52 KCNK3 IFIT3 SLC29A3 CMKLR1 APOC2 YBX2 PLEKHO1 CTSC SNCG APOBEC3D ROS1 IL27 GPR132 IRF1 CPVL PLA1A AKNA LYZ P2RX4 TNFRSF17 TVP23A CCR2 CD7 TESPA1 KCNJ10 CD274 TCF15 PAX5 PGCKA1 RAB39B CD300LF SERPINB9 ADAP1 PAQR8 PLAAT4 GJC3 MUSTN1 CNTN6 NR4A3 SNX10 PDZK1 AMZ1 TSPAN32 CABP1 LRP3 FCRLA STAG3 DHRS11 MSR1 SMIM35 C1QB IRF8 EDIL3 ARHGAP4 IQGAP2 MYO1F STAT4 PPIAL4H TENT5B RHOH ERMN CD180 INHA DENND1C TLR1 BIN2 RUNDC3A IL18RAP MX2 SPIC HSF5 RPGRIP1 LOC102724971 RAB39A ADORA2A MS4A4A FGFBP2 KLRG1 KCNA3 MILR1 TRPV2 PHTF2 BTLA SIRPG STC1 HSD11B1 FCRL5 TRAF1 APOC1 TMT1B LPXN SAMD3 TBX21 SOD2 PTCRA HLA-DOB CD74 RNF212 SNX20 IL10 LST1 SLC27A2 GALNT17 RTP4 TMIGD3 AADACL3 LILRB5 SOCS1 HEATR9 CD19 CD52 APOL6 TCL1A SORBS1 BCL2A1 ANXA9 NR1D1 APOC4 P2RY13 CCL3 LGALS9 WIPF1 HS3ST3B1 KIR2DL4 TLR8 CD80 CD8B FLT3 HCLS1 OR52N4 SP110 TENT5C JAML CTIF CD33 GPR174 CHRNA1 VOPP1 GPR19 PVRIG C1QC HEY2 COMP MYO16 GM2A LIMS2 LAX1 LILRB3 OTOA HLA-DMA TREML2 FERMT3 HLA-DRA PRF1 RAC3 SPRR4 SLC46A3 SIGLEC7 P2RY10 ZNF831 IL26 TMEM240 PSTPIP1 DNAJC5B CD83 FOLR1 ALDH3A1 IL18BP LCE1C SHISAL2A IL21R KCNQ4 ITGA4 MEP1A GPR141 GPR85 OAS1 MS4A6A LCP1 CYP4F8 CLEC6A CTSB CCL20 CSPG4 COL25A1 KIF21B TIFAB DOK3 HLA-DRB5 ARHGDIB IL32 NSUN7 KCNMA1 CCL2 ADAM19 ZBP1 CD3G PLXNC1 CD4 FAT3 RINL TRIM22 XCR1 PCDH12 SLC38A6 OASL KYNU HAPLN3 TBXAS1 PREX1 CXCR5 LILRA5 CD37 SFMBT2 NLRC3 APOBEC3G CARD16 LILRA3 HLA-DOA JAKMIP1 TMEM176B GAB3 LTBP4 KLRC4-KLRK1 DLGAP2 SLFN12L DMXL2 APOBEC3H CD5L CD27 LILRA4 AGPAT2 FYB1 CAMK4 LNX1 ABHD3 MARCHF1 TNFSF8 CR1L AKR1C1 OAS2 ICAM1 PNOC CCR8 HAVCR2 RGS11 DIPK1B HSPB3 LGMN UBD NUDT8 PLEKHO2 CACNA1E KLRD1 CYTIP CARMIL2 VAV1 CHIT1 CCR1 PLEK SLC46A1 CCNI2 SLC24A3 MMP25 IL12RB1 GZMH PTPRCAP CYP27A1 ADAMDEC1 DOCK8 C2 ALDH1A1 B2M FGF22 CLEC4D RBP5 LCE1B CD247 RIPOR2 NCKAP1L DCANP1 CD72 APOL2 CXCL10 AIM2 LAP3 THBS4 TNFSF13B CEACAM4 TPTEP2-CSNK1E CSF3R LCK TREML4 PPIAL4G CTLA4 LILRA6 CCL5 TRDMT1 NTM SCIMP SLC2A4 SLCO4C1 RTP5 ARRB2 PLSCR1 EAF2 GPR31 XCL1 ORM1 P2RY6 FSD1 JAK3 CXCL16 RGL4 AKAP6 IL4I1 LILRB1 UPK1A GBP5 FCMR PLA2G2D SH2D1A GCH1 MAP6 GFI1 RNASE6 LTA KLHL14 PARP14 RENBP PKD2L1 VNN2 NTRK3 NR1H3 CHCHD6 TNFRSF9 STAT1 PADI4 MNDA LUZP2 NCEH1 CD6 CARD11 IL10RA KANK4 BTK CALML5 BLK SELPLG CLEC17A APOL3 ZNF804A PPM1K MACROD1 NNAT SPTB CYS1 SLC7A7 GRAMD1B EPSTI1 PARVG ADGRB2 TTYH1 SAMSN1 MMP9 CCL4L2 SMIM43 IGF2 VNN1 CA4 NEFL MLXIPL AZGP1 MPP2 CYTH4 SIGLEC9 SLC2A6 DTHD1 SECTM1 TMEM150B CFP TNFRSF6B WDFY4 CNR2 SCRG1 CCRL2 IFI44 FCRL3 CLEC10A DNASE2B ASPN IDO1 IFNG PLA2G7 CASS4 LYN ENTPD3 CXCL1 SLC16A9 CD69 INA TFEC RAB42 MGAT4A LILRB4 HLA-DPB1 SLC25A10 NCF2 CXorf65 EPYC OR2I1 CYBA NPL IL2RA IGF2BP3 KLRC2 SIGLEC14 ARRDC5 HVCN1 ADGRE3 GK NKG7 GDF10 DPEP2 ARHGEF16 FGR IL7R USH1G SLA2 CGAS ST3GAL5 CCL4 HAMP CYRIB NCR1 CTSH EBI3 SLC2A9 ARHGAP15 GNLY PTGER3 TAP1 SAMD9 ALDH3B1 MZB1 ITGA11 PLAC8 CCR5 CD79A SMCO4 PGAM2 PARP15 TIGIT IGLL5 PIK3AP1 GIMAP5 C5AR1 SLC20A1 ADORA3 ZMYND15 SGCG GPR18 CXCR3 TMC8 IL2RG SP140 DOK2 SPIB APOL1 KIR3DL2 PCOLCE2 THEMIS2 C1orf162 ICAM3 RNF213 INSL3 MAP4K1 CAP2 PM20D1 UNC45B APOE CXCL11 SEPTIN6 TMEM106A SIGLEC1 TCN1 FPR1 DGAT2L6 TEX14 FCGR1A ADA2 PDCD1 SPN PLAAT1 ACP2 TNFAIP2 ADGRE1 PARP8 FASN WARS1 RAB20 SGCA LCE1F CALHM6 SCN4B CSF2RA PRG4 KLHDC7B GPRIN3 TNIP3 COX7A1 COTL1 FABP3 NT5DC4 PSMB9 C19orf38 P2RX5 CD40 RGS1 RHBG ITGAD KLRC4 PDCD1LG2 PCDHGA3 CXCL13 FPR3 KLHL6 FPR2 CRYAB SAMHD1 COXFA4L3 KLHL31 KLRK1 ITGAX PTAFR TNFRSF13B BATF2 CRTAM TNFAIP3 SPI1 GPR65 FAM78A BCAN OSCAR TFRC ACSL5 GPSM3 TXLNB PRRT4
Column: ppat.1009972.s006.xls-LepVsNlep-symbol
Caption: 0.01, with 961 upregulated in leprosy forms compared to non-leprosy (Fig 1A, 1B and **S2 Table**)  Genes differentially expressed from leprosy vs. non-leprosy with |log2FC| ≥ 1 and FDR ≤ 0.01.(XLS)  Click here for additional data file

Paper: PMC8568100
